Source: Rummagene, which extracts columns of genes from supplementary tables. Genes are given as human symbols even where the study used another organism, and not in the table's order.

Genes (10): ATP5F1C, ATP5MG, ATP5PO, COX7C, COXFA4, NDUFA6, NDUFA7, NDUFAB1, NDUFB2, UQCRH
Column: medi-103-e36868.nxml--Gene
Caption: Then we searched for miRNAs related to the core gene in targetscan (Table **1**)  A summary of miRNAs that regulate hub genesCOX7CNDUFB2ATP5ONDUFA4NDUFAB1ATP5C1ATP5LNDUFA7NDUFA6UQCRH

Paper: PMC10766317
